Paper: PMC9537619
Gene lists read by software from the paper's tables and supplementary files (Rummagene). Names were converted to human gene symbols, whatever the organism studied; row order is not kept.

Column: CMMM2022-3268386.nxml--HOXD; CMMM2022-3268386.nxml--Gene_name
Caption: P = 0.034 was independently correlated with OS in multivariate analysis. As shown in **Table 4**  Univariate and multivariate Cox regression analyses of HOXDs associated with PFSHR (95% CI)HOXD1HOXD3HOXD4HOXD8HOXD9HOXD10HOXD11HOXD13
Genes (9): HOXD1 HOXD10 HOXD11 HOXD12 HOXD13 HOXD3 HOXD4 HOXD8 HOXD9

Column: CMMM2022-3268386.nxml--Characteristics
Genes (8): HOXD1 HOXD10 HOXD11 HOXD13 HOXD3 HOXD4 HOXD8 HOXD9
